Paper: PMC6072433
Gene lists read by software from the paper's tables and supplementary files (Rummagene). Names were converted to human gene symbols, whatever the organism studied; row order is not kept.

Column: TX-005-C5TX00469A-s002.xlsx-B_-_IPA_analysis-Ingenuity_Pathway_Analysis_of_proteomics_changes_between_control_and_APAP_treated_cells
Caption: Click here for additional data file
Genes (75): AKR7A2, AOX1, CCNB1, DNAJA3, DNAJB1, DNAJB12, DNAJC1, DNAJC7, DNAJC9, EIF3B, EIF3D, EIF3H, EIF3J, EIF4A1, EIF4A2, EIF5, EPHX1, FKBP5, FTH1, FTL, G6PD, GCLC, GGH, GRB2, GSTK1, GSTM3, GSTT1, H6PD, HMOX1, NQO2, PAIP1, PGD, PGLS, RPIA, RPL10A, RPL12, RPL13, RPL15, RPL17, RPL19, RPL21, RPL22, RPL23A, RPL24, RPL27, RPL27A, RPL31, RPL36, RPL37A, RPL4, RPL8, RPS10, RPS12, RPS13, RPS15, RPS15A, RPS19, RPS2, RPS21, RPS25, RPS29, RPS3A, RPS4Y1, RPS6KA1, RPS8, SFN, SKP1, SOD1, SQSTM1, TALDO1, TOP2A, TOP2B, TRIP12, YWHAG, YWHAH

Column: TX-005-C5TX00469A-s002.xlsx-E_-_Table_1_extended-Unnamed_2
Caption: Click here for additional data file
Genes (60): ACSL3, ACSL4, ADH5, ALDH1A1, ALDOA, APEX1, ARHGEF10L, ASGR1, CACYBP, CAND1, CCT2, CHEK2, CSRP1, CTNNB1, DHRS2, EEF2, EIF3B, EPCAM, FASN, FBXO2, FDFT1, FDPS, GLUD1, HMGCL, HNRNPU, HSD17B11, HSPA9, IARS1, ITPA, KPNB1, LRPPRC, MANF, MAPRE1, MRPL42, NT5E, NUMA1, PCNA, PGK1, PKM, PMPCB, RACK1, RPL12, RPL30, RPL4, RPS11, RPS3, SDHA, SEC13, SHMT2, SKIC8, SKP1, SLIRP, SNU13, SOD1, TMED7, TMT1A, TPI1, TST, UQCRC1, XRCC5

Column: TX-005-C5TX00469A.nxml--Gene_name_primary
Caption: in publicly available repositories of cysteine modifications – RedoxDB and dbSNO. Table E – ‘**Table 1**  Functional grouping of proteins containing cysteines modified by SNO and/or SOH and regulated upon APAP treatment. An extended table is available in ESI Table S1HNRNPULRPPRCSLIRPNHP2L1EEF2GARSIARSEIF3BRPS3RPS11RPL4RPL12RPL30MRPL42TMED7SEC13CCT2MANFFASNHSD17B11FDPSACSL3ACSL4FDFT1CACYBPWDR61CTNNB1CAND1GNB2L1FBXO2SKP1
Genes (30): ACSL3, ACSL4, CACYBP, CAND1, CCT2, CTNNB1, EEF2, EIF3B, FASN, FBXO2, FDFT1, FDPS, HNRNPU, HSD17B11, IARS1, LRPPRC, MANF, MRPL42, RACK1, RPL12, RPL30, RPL4, RPS11, RPS3, SEC13, SKIC8, SKP1, SLIRP, SNU13, TMED7
